Paper: PMC12130730
Source: Rummagene, which extracts columns of genes from supplementary tables. Genes are given as human symbols even where the study used another organism, and not in the table's order.

Column: Supplementary_Tables.docx-0-Gene
Genes (7): STAT1 RELA ICAM1 ETS2 GAPDH STAT3 ERG

Column: Supplementary_Tables.docx-2-TF; Supplementary_Tables.docx-3-Name
Genes (5): STAT3 STAT1 RELA ETS2 ERG
